Paper: PMC5310529
Source: Rummagene, which extracts columns of genes from supplementary tables. Genes are given as human symbols even where the study used another organism, and not in the table's order.

Column: f1000research-6-11669.nxml--Gene
Caption: as housekeeping gene. Sequences of primer sets for detecting targeted genes are available in **Table 5**  List of primer sequences for RT-PCRANGPTL4ATF3ATG12CDKN1AFOSGUSBHSPA1BJUNMDM2MMP10SOX9
Genes (11): ATF3, CDKN1A, JUN, SOX9, GUSB, MMP10, MDM2, FOS, ANGPTL4, HSPA1B, ATG12
